Paper: PMC3762807
Gene lists read by software from the paper's tables and supplementary files (Rummagene). Names were converted to human gene symbols, whatever the organism studied; row order is not kept.

Column: pone.0072591.s001.doc-2-Gene_Symbol
Caption: dataset (GSE12195) were used for analysis. Supplementary tables (ST 1 and ST 2 in **File S1**)  ST 1: Description of the canine dataset (GSE30881). ST 2: Description of the human dataset (GSE12195). ST 3: NF-κB target genes adopted from Compagno et al [18]. ST 4: Differentially expressed probesets in canine DLBCL.(DOC)  Click here for additional data file
Genes (29): CD69, BATF, CD83, CSF2, BCL2L1, CCR4, CD44, CNTRL, CXCL1, AHR, CFLAR, CCND2, CD40, CISH, CCR7, BANK1, BUB1B, CD82, BCL2, CCL4, CCL2, CD40LG, CCL3, CCL22, BIRC3, CD36, CX3CL1, BCL2A1, BIRC2

Column: pone.0072591.s001.doc-2-Gene_Symbol_1
Genes (29): FNDC3A, IL1B, FAS, HLA-F, ICAM1, IL32, CXCL13, ELL2, IER3, ID2, IL12B, EBI3, DUSP1, IL2, CXCL9, CXCL10, IER2, IL15RA, EGR1, IL2RA, CXCL2, DUSP2, ACKR3, GPR183, ADGRE1, GADD45B, HSPA1L, FGF12, IL10

Column: pone.0072591.s001.doc-2-Gene_Symbol_2
Genes (28): NUCLEOLIN, PIM1, IRF1, NAMPT, MYB, JUNB, NFKB2, MAP3K1, NCF2, NFKB1, PRKCD, LTA, CXCL8, PLEK, MAP3K8, LYN, KLF10, NFKBIE, LITAF, PECAM1, PASK, IL4R, PRP4K, NFKBIA, PIM2, LSP1, IRF4, IL6

Column: pone.0072591.s001.doc-2-Gene_Symbol_3
Genes (30): RELB, SPI1, PTPN3, RASGRP1, TPMT, STAT1, SELL, RET, REL, SLAMF7, SOCS2, RFTN1, WTAP, STX4, SLC2A5, ZFP36L1, TNF, RGS1, PTGS2, SDC4, SOD2, SMAD7, TNIP2, VIM, RRAS2, SMARCA2, TRAF1, TNFAIP3, STAT5A, PTPN1
